Paper: PMC9065865
Source: Rummagene, which extracts columns of genes from supplementary tables. Genes are given as human symbols even where the study used another organism, and not in the table's order.

Column: EHF2-9-1651.nxml--Gene
Caption: variations with cardiac toxicity induced by cancer therapy 40 , 41 , 42 , 4**3**  Genetic polymorphisms associated with cancer therapy‐induced cardiotoxicityNCF4CYBAHER2CBR3GSTP1ABCB1RAC2ABCC1UGT2B7
Genes (9): ABCB1, CBR3, UGT2B7, GSTP1, ERBB2, CYBA, NCF4, ABCC1, RAC2

Column: EHF2-9-1651-s001.xls-F_Protein_biomarkers-Protein_biomarker
Caption: author, year of publication, country, study designs, population characteristics, cardiotoxicity definition, and biological sample (Suppor**ting Information, Table S3**)  Table S3. Data collection of included studies  Click here for additional data file
Genes (29): RARRES2, TFPI, CCL17, IGFBP7, CCL26, HSPG2, MIF, PI3, CPQ, CTSS, ERC1, IL2, CCL23, SHH, CXCL5, CCL27, CXCL1, SPP1, MPO, CCL25, DBH, PYGB, PIGF, FABP4, GDF15, CXCL6, CXCL11, CCL2, CXCL9

Column: EHF2-9-1651-s001.xls-G_DNA_biomarkers-Gene
Genes (26): ERBB2, MICA, CBR3, ABCB1, RARG, UGT2B7, LTA, LDB2, TSBP1, GSTP1, CYBA, DDX39B, ABCC2, RAC2, ETFB, FCGR3A, MSH5, TRPC6, ZSCAN25, ENTREP2, NFKBIL1, CYP3A5, TNF, NCF4, ABCC1, POR

Column: EHF2-9-1651-s001.xls-H_RNA_biomarkers-biomarker
Genes (91): CAVIN1, IL3RA, ABCB4, SCN3A, HLA-DOA, SEL1L3, GNG7, CRISP3, IL32, CENPW, PAWR, PLAG1, NFIX, RTP4, G0S2, CASP8AP2, CD72, KCNQ5, IFI27, TGM2, CLCN4, MS4A3, TCL1A, HMMR, DLGAP5, BPGM, SERPINB2, ZNF783, SESN3, PRG2, CXCL8, GYPE, PRUNE2, PROM1, TNFAIP6, FCRL2, RHAG, SNX16, DACH1, CD79A, CEACAM6, PTTG1, OLR1, PEX6, CEACAM1, CD1C, RAP1GAP, ORM1, BANK1, KCNH8, EPHX1, PMEPA1, SPRY1, GYPA, FCRL1, ANKRD22, BAX, TSPAN13, SPTA1, STAP1, TLR4, CLC, TLR2, S100P, ZNF33B, ZNF263, GYPB, LIN7A, SLC22A4, IFI44, CD40, ABCB1, BIRC3, TRPM6, BPI, PTGDS, FECH, ALAS2, CDC20, TFF3, TFDP2, UBE2W, RAB3IL1, CD34, CKS2, COXFA4L3, ITLN1, CPA3, CTSG, RUBCNL, HLA-DQB2
